Gene lists read by software from the paper's tables and supplementary files (Rummagene). Names were converted to human gene symbols, whatever the organism studied; row order is not kept.

Genes (6): BGLAP BMP4 COL1A1 BMP2 SPP1 PF4
Column: turkjbio-45-301.nxml--Gene
Caption: Primer sequences used in RT-PCRBMP2BMP4COL1A1OCNOPNPF4ActB

Paper: PMC8313938
